Paper: PMC3637629
Source: Rummagene, which extracts columns of genes from supplementary tables. Genes are given as human symbols even where the study used another organism, and not in the table's order.

Column: 1471-2164-14-111.nxml--Unnamed_0
Caption: PicTar-5, miRanda, DIANA microT. This approach resulted in an extensive list of putative targets (>**1**)  Bioinformatic target predictions for the subset of 20 microRNAs upregulated in osteogenic differentiation of USSCProteinCDK6CTNNBIP1AHSGHDAC4CHRDCOL1A1SOX2COL4A2DUSP2HIPK2NOGSKISMAD7SOSTDC1STATHTGFB3TOB1ACVR2AAREGCOL5A3SMAD6
Genes (21): ACVR2A AHSG AREG CDK6 CHRD COL1A1 COL4A2 COL5A3 CTNNBIP1 DUSP2 HDAC4 HIPK2 NOG SKI SMAD6 SMAD7 SOSTDC1 SOX2 STATH TGFB3 TOB1
